Gene lists read by software from the paper's tables and supplementary files (Rummagene). Names were converted to human gene symbols, whatever the organism studied; row order is not kept.

Genes (19): ABCB1, GSTM1, CBR3, CAT, NR1I2, SLC22A16, ERBB2, ABCC1, TOP2A, CBR1, GSTT1, ABCG2, ABCC2, SOD2, NCF4, CYBA, RAC2, NOS3, NQO1
Column: v1.xml-Table_1-Gene

Paper: PMC3116111
